Paper: PMC6871504
Gene lists read by software from the paper's tables and supplementary files (Rummagene). Names were converted to human gene symbols, whatever the organism studied; row order is not kept.

Column: fbioe-07-00339.nxml--Targeting_gene
Caption: features were extremely important. Here, we gave an extensive discussion on these 20 features (**Table 3**)  Top features (methylation probes) and their targeting genesFLJ37543BVESLCE3DFAM89AADCY5ESR1C2orf67–RESTEPHA7ARHGEF3MIR1275THBS2TPOCLCNKBPVRL4
Genes (13): ADCY5, ARHGEF3, CLCNKB, EPHA7, ESR1, FAM89A, KANSL1L, LCE3D, NECTIN4, POPDC1, REST, THBS2, TPO
